Source: Rummagene, which extracts columns of genes from supplementary tables. Genes are given as human symbols even where the study used another organism, and not in the table's order.

Genes (142): ABL2, ADAMTS15, ADAMTS5, AKR1C1, AKR1C2, AKR1C3, AKR1D1, AMOTL2, AQP3, ARHGAP28, ARHGAP8, ARVCF, AVPI1, BCL2L11, BDKRB2, BHLHE40, CAPN13, CCL2, CCL8, CCN1, CCN2, CCNG2, CDKN1C, CEBPA, CHAC1, CNIH3, CNST, COL4A3, CREM, CSMD2, CXCL12, CXCL8, CYP1B1, DDIT4, DPF3, DST, DUSP5, DUSP6, DYRK2, EDN1, EFNA1, EGR1, ENC1, EPHA2, ERRFI1, F3, FAM13A, FAXDC2, FBXO32, FGF5, FLT1, FOSL1, FOXQ1, FST, GAB2, GADD45B, GSTA4, HAS2, HDAC9, HK2, HMGA2, IL1B, IL6, JCAD, JUN, KCNE4, KCNN2, KLF2, KLF6, KRTAP1-3, KRTAP1-5, KRTAP2-1, LDB2, LURAP1L, LYPD3, MAF, MB21D2, MCHR1, MCL1, MGST1, MYC, N4BP2L1, NABP1, NAV3, NEDD9, NFATC1, NFIL3, NHS, NPTX1, NT5E, NUAK1, OSR2, PDE3A, PDE7B, PDK4, PLAU, PLAUR, PLD5, PPP2R1B, PRDX6, PRICKLE1, PTGS2, PTX3, QKI, RAB27B, RAP1GAP2, REEP5, RGS4, RPS6KA5, RRS1, SAMD4A, SERPINE1, SH2D2A, SH3RF1, SH3TC2, SHROOM3, SLCO4A1, SOX4, SST, STARD4, STC2, TBC1D3, TEAD4, TENT5C, TLR4, TM4SF1, TMC6, TMT1A, TNC, TNFRSF12A, TPM1, TRIB2, TXNIP, UGCG, UQCC1, URB2, USP53, XRRA1, YPEL2, ZFHX4, ZNF517, ZNF688
Column: pone.0023482.s001.xlsx-Sheet1-Unnamed_1
Caption: down-regulated in PCM-treated cells and 82 genes (in 107 probe-sets) up-regulated greater than 2-fold (**Table S1**)  Modulation of fibroblast gene expression by a secreted/released T. cruzi fraction. Human foreskin fibroblasts (HFF) were mock-treated or incubated with cell-free T. cruzi parasite-conditioned medium (PCM) for 3 hours and the isolated RNA was processed and used to hybridize HG_U133 plus 2.0 Affymetrix arrays. Ratios of the normalized log2 intensities for PCM vs medium were used to calculate the fold-change in HFF gene expression for each array and values from 3 biological replicates were averaged. HFF genes for which the transcript abundance changes ≥2-fold in either direction are included.(XLSX)  Click here for additional data file

Genes (234): ABTB2, ADAM12, ADAM19, ADAMTS2, ADGRG1, AMIGO2, ANGPTL4, ANKRD44, ANXA8, ARHGAP32, ARHGEF3, ATOH8, ATP10A, AUTS2, BDKRB1, BHLHE40, BMAL1, BNC1, BPGM, CALD1, CALM2, CCDC32, CCL2, CCN1, CCN2, CD274, CDH2, CDKN2B, CEMIP2, CHRNA9, CHST11, CLDN4, COL27A1, COL4A2, COL4A3, COL7A1, COMP, CRISPLD2, CSRNP1, CTPS1, CXXC5, CYFIP2, DACT1, DCLK2, DDAH1, DHFR, DHRS2, DIXDC1, DLC1, DLX2, DNAJB5, DNM3, DUSP16, EDN1, EGR1, EGR2, EPB41L4A, EPHB2, ESM1, ETV6, EYA2, FBXO32, FCGR2C, FGF18, FGF2, FN1, FOSB, FOXC2, FOXO3, FOXP1, FOXP4, FOXS1, FRMD5, FSTL3, FZD8, GABARAPL1, GADD45B, GAL, GALNT10, GALNT16, GAS7, GFPT2, GJA3, GJB4, GLI2, GPR68, HAS2, HBEGF, HEY1, HIC1, HMOX1, HOXD10, HOXD11, IER3, IFNE, IGF1, IGFBP7, IL11, IL6, INHBA, ITGAV, IVNS1ABP, JUNB, KANK1, KANK4, KCNS3, KCTD11, KLF10, KLF7, KSR1, LARP6, LIF, LIMK2, LMCD1, LMO4, LRP4, LRRC15, LRRC8C, LTBP2, MAML2, MAP3K4, MEX3B, MFAP3L, MICAL2, MSC, MSN, MTSS1, MYO10, MYOCD, NAV1, NAV2, NCF2, NEDD9, NET1, NEURL1, NFATC2, NFKBIZ, NGF, NIPAL4, NKX3-1, NOX4, NPR3, NR6A1, NRP2, NUAK1, NXPH4, P4HA3, PALM2AKAP2, PCDH9, PDGFA, PDLIM2, PFKFB3, PGM2L1, PITX2, PKIA, PLEK2, PLK3, PLPP4, PLXNA2, PMEPA1, POLM, POLR1G, PPP1R13L, PRDM1, PSME4, PTGS2, PTHLH, PTRH2, RAB30, RAP1GAP2, RAPGEF2, RARA, RASA3, RCL1, RHOB, RRAD, RUNX1, RUSC2, S1PR5, SAMD11, SEC14L2, SERPINE1, SERPINE2, SH3PXD2A, SKI, SKIL, SLC19A2, SLC35F2, SLC5A10, SLC7A8, SLITRK6, SMAD7, SMG6, SMOX, SMURF1, SMURF2, SNAI1, SNX25, SOX4, SPECC1, SPEN, SPHK1, SPSB1, ST6GAL2, STK38L, SYNE1, TCEA3, TGFB2, TGFBI, TLR4, TMEM132A, TNC, TNFAIP6, TNFSF15, TNS1, TPM1, TRIB1, TRIM62, TRPA1, TSHZ3, TSKU, TSPAN13, TSPAN2, TUFT1, UCK2, ULK1, USP33, VCAN, VDR, VEGFA, XYLT1, ZMIZ1, ZNF219, ZNF365
Column: pone.0023482.s002.xlsx-Sheet1-Modulation_of_TGF-b-inducible_gene_expression_in_HFF_by_T_cruzi_PCM
Caption: PCM inhibited the expression of approximately 30% of the with TGF-ß-inducible genes in HFF (**Table S2**)  Inhibition of TGF-ß-inducible gene expression by T. cruzi PCM. HFF were mock-treated or stimulated with 5 ng/ml TGF-ß1 for 3 hours in the presence or absence of T. cruzi PCM and cells were processed for microarray hybridization as described. Ratios of the normalized log2 intensities for TGF-ß vs medium and TGF-ß+PCM vs medium were used to calculate the fold-decrease in TGF-ß inducible gene expression that was observed in the presence of T. cruzi PCM. Only the non-redundant, annotated genes are shown with the exception of genes for which duplicates showed marked differences in the fold-change values.(XLSX)  Click here for additional data file

Genes (377): ABTB2, ADAM12, ADAM19, ADAMTS1, ADAMTS15, ADAMTS2, ADAMTS5, ADGRG1, ADM, ADO, ADORA2B, AFF3, AKIP1, AMIGO2, ANGPTL4, ANKRD34A, ANKRD44, ANXA8, APCDD1, ARHGAP29, ARHGAP32, ARHGEF3, ARRDC4, ATOH8, ATP10A, AUTS2, AVPI1, BATF2, BDKRB1, BHLHE40, BMAL1, BMP4, BNC1, BPGM, C3orf52, CALD1, CALM2, CCDC32, CCL2, CCN1, CCN2, CD274, CDH2, CDKN1C, CDKN2B, CEBPD, CEMIP2, CHRM2, CHRNA9, CHST11, CITED2, CLDN4, CNKSR3, COL27A1, COL4A2, COL4A3, COL7A1, COMP, CRISPLD2, CSRNP1, CTPS1, CXXC5, CYBRD1, CYFIP2, CYP1B1, DACT1, DBP, DCLK2, DCN, DDAH1, DEPP1, DHFR, DHRS2, DIXDC1, DLC1, DLX2, DNAJB5, DNM3, DPF3, DPP4, DUSP16, DUSP4, EDN1, EGR1, EGR2, EMX2, EPB41L4A, EPHA4, EPHB2, EPHB4, EREG, ESM1, ETV6, EVI2A, EVI2B, EYA2, FAM167A, FAXDC2, FBXL14, FBXO32, FCGR2C, FGF18, FGF2, FGF7, FN1, FOSB, FOXC2, FOXO3, FOXP1, FOXP4, FOXS1, FRMD5, FSTL3, FUBP1, FZD5, FZD8, GABARAPL1, GADD45B, GAL, GALNT10, GALNT16, GALT, GAS1, GAS7, GCNT1, GDF5, GFPT2, GJA3, GJB4, GLI2, GPER1, GPR68, HAS2, HBEGF, HDAC9, HEY1, HIC1, HMOX1, HOXA10, HOXA11, HOXA13, HOXA5, HOXA9, HOXD10, HOXD11, HTR4, ID2, IER3, IFIT1, IFIT2, IFIT3, IFNE, IGF1, IGFBP4, IGFBP7, IL11, IL1B, IL6, INHBA, ISL2, ITGAV, ITGB8, IVNS1ABP, JADE2, JUNB, KANK1, KANK4, KBTBD3, KCNJ2, KCNJ3, KCNJ8, KCNN2, KCNS3, KCTD11, KIAA1217, KIAA1755, KIT, KLF10, KLF4, KLF7, KRTAP1-3, KRTAP1-5, KRTAP2-1, KSR1, LARP6, LAYN, LHX9, LIF, LIMK2, LMCD1, LMO4, LRP4, LRRC15, LRRC8C, LTBP2, LURAP1L, MAF, MAML2, MAP3K4, MAST4, MEX3B, MFAP3L, MICAL2, MITF, MLLT3, MSC, MSN, MTSS1, MYO10, MYO9A, MYOCD, MYOF, NAV1, NAV2, NCF2, NEDD9, NET1, NEURL1, NFATC2, NFIB, NFKBIZ, NGF, NIPAL4, NKX3-1, NOX4, NPR3, NR2F1, NR2F2, NR6A1, NRP1, NRP2, NUAK1, NUMA1, NXPH4, OSR1, OSR2, P4HA3, PALM2AKAP2, PAX8, PCDH18, PCDH9, PDGFA, PDLIM2, PFKFB3, PGM2L1, PIK3R3, PITX2, PKIA, PLAU, PLCD1, PLEK2, PLK3, PLPP4, PLPPR4, PLXNA2, PMEPA1, PMS1, POLM, POLR1G, PPP1R13L, PRDM1, PSME4, PTGS2, PTHLH, PTRH2, PTX3, PXDC1, RAB23, RAB30, RAB7B, RAP1GAP2, RAPGEF2, RARA, RASA3, RCL1, RGCC, RGS2, RGS4, RHOB, RIPOR2, RNF144B, RRAD, RUNX1, RUNX1T1, RUSC2, S100A10, S1PR5, SAMD11, SEC14L2, SEMA3D, SERPINE1, SERPINE2, SETDB2, SH3PXD2A, SHISAL1, SIM1, SIPA1L2, SIX1, SKI, SKIL, SLC19A2, SLC2A9, SLC35F2, SLC5A10, SLC7A8, SLCO4A1, SLITRK6, SMAD3, SMAD7, SMG6, SMOX, SMURF1, SMURF2, SNAI1, SNX25, SOCS2, SOX4, SPECC1, SPEN, SPHK1, SPIDR, SPSB1, ST6GAL2, STAMBPL1, STC2, STK38L, SYNE1, TBC1D8, TCEA3, TEF, TENT5B, TENT5C, TGFB2, TGFBI, TGFBR3, TLE4, TLR4, TMEM132A, TMEM171, TMEM268, TMT1A, TNC, TNFAIP6, TNFRSF19, TNFSF15, TNS1, TOX, TPM1, TRERF1, TREX1, TRIB1, TRIM62, TRPA1, TRPC6, TSHZ3, TSKU, TSPAN13, TSPAN2, TUFT1, TWIST1, TXNIP, UBR5, UCK2, UFSP2, UGCG, ULK1, USP33, USP53, VCAN, VDR, VEGFA, XYLT1, ZFP36L2, ZMIZ1, ZNF219, ZNF365, ZNF395
Column: pone.0023482.s002.xlsx-Sheet2-HFF_GENES_UPREGULATED_IN_RESPONSE_TO_TGF-b_TREATMENT_3_hours

Paper: PMC3169535
